Source: Rummagene, which extracts columns of genes from supplementary tables. Genes are given as human symbols even where the study used another organism, and not in the table's order.

Genes (9): ALPL, COL1A1, GAPDH, GDNF, NANOG, NGF, POU5F1, RUNX2, SOX2
Column: main.nxml--Primer_name
Caption: Master Mix (Life, MA, USA) was mixed with 50 ng cDNA and specific primers (**Table 3**)  Primer sequencesGAPDHSOX2NANOGOCT4RUNX2ALPLCOL1A1BGPNGFGDNF

Paper: PMC10519825
